Gene lists read by software from the paper's tables and supplementary files (Rummagene). Names were converted to human gene symbols, whatever the organism studied; row order is not kept.

Genes (13): IL2, CCL5, IL13, IL17A, CCL2, CCL8, IL5, IL10, CCL17, IL4, IL6, CCL1, IL15
Column: 1476-8518-8-8.nxml--Cytokines_Chemokines
Caption: of inflammatory cytokines and chemokines. For comparison, we included the conventional IL-4 DCs and IL-**1**  Analysis of cytokines and chemokines secreted by mature DCsIL-1αIL-1βIL-2IL-4IL-5IL-6IL-8IL-10IL-12p70IL-13IL-15IL-17IL-23IFN-γTNFαTNFβEotaxinGRO-αI-309MCP-1MCP-2RANTESTARC

Paper: PMC3004889
